Paper: PMC2621368
Source: Rummagene, which extracts columns of genes from supplementary tables. Genes are given as human symbols even where the study used another organism, and not in the table's order.

Column: 1471-2105-9-477-S1.xls-SupplTable_1-Unnamed_3
Caption: exon skipping, or any other kind of alternative splicing at these exons. Out of **1**  Additional file 1The top false positives in the datasets D1 and D2. Results of investigating the top false positives (P(ACE) = 0.7) in the datasets D1 and D2, using the UCSC genome browser (human genome build hg18, mouse genome build mm9)  Click here for file
Genes (12): ADGRG2 AMELX FAF2 NR2E1 PLSCR4 RAPGEF4 RPS6KB1 SEMA6C SLC30A7 STYX TMEFF1 TRHDE

Column: 1471-2105-9-477-S1.xls-SupplTable_2-Unnamed_3
Genes (12): ACSL6 COL5A1 CUX1 MCF2 OGT PDK3 PUM2 RNF111 SNX2 TLN1 VAV3 ZMYM3

Column: 1471-2105-9-477.nxml--Exon_Trimer
Caption: Table **4**  Top trimers in the exon and intron flanks according to information gainTCCATGCCTTCGCATAAGGTAGACGATCAA
Genes (8): CAT FLVCR2 GLS GLYAT ITGA2B MPG SFXN1 TSHZ1
